Gene lists read by software from the paper's tables and supplementary files (Rummagene). Names were converted to human gene symbols, whatever the organism studied; row order is not kept.

Genes (6): ACKR4, LCMT2, MRM2, PRMT5, TGS1, TRMT61A
Column: 13568_2020_1170_MOESM1_ESM.xlsx-S1-AA_Methylation-Unnamed_1
Caption: nucleic acid processing, especially RNA, methylation and Rho protein signal transduction regulation (Additional file **1**)  Additional file 1: Table S1. DEGs found in acetic acid containing conditions related to methylation processes (GO-Biological Process). Table S2. DEGs found in acetic acid containing conditions related to regulation of Rho protein signal transduction (GO-Biological Process). Table S3. DEGs found in furaldehydes containing conditions related to transmembrane transpor transport (GO-Biological Process). Table S4. DEGs found in furaldehydes containing conditions related to metal-ion transport (GO-Biological Process). Table S5. DEGs found in furaldehydes containing conditions related to iron-sulfur cluster assembly (GO-Biological Process). Table S6. DEGs found in hydrolysate containing conditions related to transmembrane transport (GO-Biological Process). Table S7. Compilation of top 10 most overexpressed genes in each of the evaluated conditions (GO-Biological Process)

Paper: PMC7779389
